Paper: PMC6834637
Source: Rummagene, which extracts columns of genes from supplementary tables. Genes are given as human symbols even where the study used another organism, and not in the table's order.

Column: 41598_2019_Article_52531.nxml--Gene
Caption: Following isolation of PMUC, cells were incubated at 37 °C in KSFM media for **2**  Primer sequence, product size, and Tm for purinergic receptors investigated in this studyP2X1ReverseP2X2P2X3P2X4P2X5P2X6P2X7P2Y1P2Y2P2Y4P2Y6P2Y12P2Y13P2Y14
Genes (14): P2RX1, P2RX2, P2RX3, P2RX4, P2RX5, P2RX6, P2RX7, P2RY1, P2RY12, P2RY13, P2RY14, P2RY2, P2RY4, P2RY6
